Paper: PMC3873991
Source: Rummagene, which extracts columns of genes from supplementary tables. Genes are given as human symbols even where the study used another organism, and not in the table's order.

Column: pone.0084489.s002.doc-0-Gene
Caption: The 10 tSNPs were all in agreement with Hardy-Weinberg equilibrium (P>0.1) in the controls (**Table S2**)  The Hardy-Weinberg equilibrium of the 10 tSNPs. (DOC)  Click here for additional data file
Genes (9): CCNB1, CCNB2, CCNB3, CDK1, CDK2, CDK3, CDK4, CDK5, CDK6
